Paper: PMC7072108
Source: Rummagene, which extracts columns of genes from supplementary tables. Genes are given as human symbols even where the study used another organism, and not in the table's order.

Column: BMRI2020-3858373.nxml--DEAGs
Caption: of LUAD patients, and expression correlations between DEAGs and OS-associated lncRNAs are summarized in **Table 1**  Expression correlations between DEAGs and OS-associated lncRNAsATICBIRC5DAPK2EIF4EBP1ERBB2ERO1AFOSGAPDHGRID1IFNGMAP1LC3CNLRC4PARP1PTK6TMEM74VMP1
Genes (16): TMEM74, GAPDH, GRID1, ATIC, BIRC5, ERO1A, VMP1, PARP1, DAPK2, MAP1LC3C, EIF4EBP1, IFNG, PTK6, NLRC4, ERBB2, FOS
